Gene lists read by software from the paper's tables and supplementary files (Rummagene). Names were converted to human gene symbols, whatever the organism studied; row order is not kept.

Genes (5): EGR1, PLA2G4A, PTGER4, PTGS1, PTGS2
Column: 12967_2024_5654_MOESM1_ESM.docx-2-Gene

Paper: PMC11428830
